Paper: PMC12751193
Source: Rummagene, which extracts columns of genes from supplementary tables. Genes are given as human symbols even where the study used another organism, and not in the table's order.

Column: 12964_2025_2544_MOESM5_ESM.docx-0-MARKER
Genes (12): ANPEP CD14 CD19 CD34 CD36 CD44 ICAM1 ITGB1 MCAM NT5E PECAM1 THY1
